Source: Rummagene, which extracts columns of genes from supplementary tables. Genes are given as human symbols even where the study used another organism, and not in the table's order.

Genes (5): BAG6, C6orf47, CLIC1, GPANK1, PRB3
Column: FSN3-13-e70274.nxml-TABLE_1-Groups; FSN3-13-e70274.nxml-TABLE_2-Groups; FSN3-13-e70274.nxml-TABLE_3-Groups

Paper: PMC12121527
